Paper: PMC3679871
Source: Rummagene, which extracts columns of genes from supplementary tables. Genes are given as human symbols even where the study used another organism, and not in the table's order.

Column: 1476-511X-12-75.nxml--Gene_symbol
Caption: Real-time PCR Master Mix (TaKaRa, China). The PCR primer sequences are shown in Table **4**  Primers used for the Q-PCR assayACTB*TBP*TOP2B*ACADLADIPOQADIPOR1CAV3MDH1MDH2ME 1Insig1SCAP
Genes (7): MDH1, ADIPOR1, ACADL, CAV3, MDH2, SCAP, ADIPOQ
